Source: Rummagene, which extracts columns of genes from supplementary tables. Genes are given as human symbols even where the study used another organism, and not in the table's order.

Genes (6): ATXN3, COL7A1, HTT, LMNA, SRSF2, USH2A
Column: 41598_2021_Article_94639.nxml--Gene_exon

Paper: PMC8302632
